Paper: PMC7721725 (part 2 of 2)
Source: Rummagene, which extracts columns of genes from supplementary tables. Genes are given as human symbols even where the study used another organism, and not in the table's order.

Column: 42003_2020_1479_MOESM9_ESM.xlsx-Supplementary_Data_7-Unnamed_14
Caption: Supplementary Data 7
Genes (1003): FRAS1, CNTNAP2, HIBADH, AFAP1L2, C4BPA, CGNL1, TBC1D10C, TNN, MLPH, ADTRP, GSG1, SLC6A17, FCRL2, AGAP1, ITPR2, ASPSCR1, GAA, DNAAF5, MEIS1, PDGFRB, FLRT2, DNASE1L3, CACHD1, TSPAN9, SYNJ2BP, WNT5B, JADE2, RPTOR, TPK1, NECAB1, PSCA, COL21A1, ERGIC1, CASZ1, SERTAD2, DPF3, SRRM3, EPM2A, PDE4D, FRAT2, AGBL4, AP3S1, TFF1, HEYL, SCN10A, C2CD2, OPTC, VANGL1, CAVIN1, PGLYRP2, GABRA4, OR2B11, TEX101, PTPRE, CTNNA2, SPARC, CLCA2, ITPK1, SLC8A1, DDO, LBP, MCC, BPIFB6, NTRK2, VTN, KIAA0408, HTR5A, LYRM9, OR3A2, FSHB, LRRC3B, MYT1L, PIBF1, CCDC102B, IKZF3, DYRK1A, ZNF608, MYF5, RASGEF1C, RNLS, WDR25, SERPINB7, SPAG17, SLC52A3, NAV2, PITPNM2, RASGRF2, LIMK1, CNN3, ADCY9, CBARP, ATXN7L1, KCNIP1, GRIA1, OR10G4, ENC1, FLT1, PDE6A, DAAM1, CAMKK1, GATM, DNAJB5, CHST3, CACNA2D4, BMPER, TCF7, OR51L1, TRPV4, FGF2, CACNA1A, SHC4, ADCYAP1R1, SERPINE1, BCAR1, LRRC10B, WIPI1, EMP1, DIP2C, TYRO3, PTGIR, TRIO, TESPA1, OR2B6, NAV3, PLPP2, EYA4, PAX4, EVPL, PAX5, ANKRD33B, FBXL13, GALNT12, PEAR1, SAMD3, MSRA, ICAM3, LITAF, MACROD1, KRT3, ADGRD1, SNTG1, MGRN1, PPM1H, GARIN3, NPTX2, MAP2K6, UNC13D, ALLC, RORB, BIN1, STOML1, B3GALNT2, DTHD1, SLC22A5, ANKS1B, NEUROD4, GRK4, ITIH1, ZNF366, MARCKSL1, TPRG1, CLYBL, PROP1, RGS6, GNAO1, GAB2, IL12RB1, ARG2, WFDC12, ADGRG1, PINX1, BMP2, PLCE1, RAD51B, EGR3, ADIPOQ, CES4A, CCDC57, CDK15, ACKR1, ZNF257, ATP11A, ADAMTS6, RHOBTB3, OBSCN, SLC35F4, COL25A1, GCLC, PRRX2, CRB1, SLC1A2, POLR3GL, MT1B, TPM3, BST2, FBXW8, ABCA13, SDK1, MALL, RPH3A, SACK1A, IL19, ROBO1, CBS, CD109, BCAM, OR4E2, ZNF385B, CCDC69, PTPRZ1, CXCL17, ARTN, ENTPD8, PRR5L, GPR176, OCA2, INHBB, PRKCQ, GCNT2, SLC25A21, SLC14A1, CDH18, TXNDC2, FCMR, LAT2, CYFIP2, SCRT2, CSDC2, SLIT2, OR10G3, RPAP3, PLEKHM2, CD59, RBPMS, AMDHD1, PFDN1, MAP1LC3B2, TMEM126B, STAB2, TMEM132D, ERN1, EHF, ARMC9, CCDC80, KRT32, NTRK1, MEDAG, ERN2, FXYD2, FAM178B, MB, PDE3A, CD27, TINAG, HPD, CPLX2, DNAH2, LPAR1, SCOC, ITGA7, CYTL1, PPEF2, LRP1, TENM4, SMARCA2, ZMYND15, OLR1, SPATS2L, AICDA, SLIT3, NTM, SLAMF8, GTF2A1L, UNC5D, ABCA8, LRRFIP1, MPO, AGBL1, CLDN1, CARD11, BTN3A2, CAMTA1, UGT2A1, FGF21, ITPR3, CMIP, KRT80, PLD4, WSCD2, OR51A7, LRP5, ADARB2, GSE1, ARMH4, NGF, SLC25A2, ST6GALNAC1, CD248, MVB12B, BPIFA3, GLS, PDGFRA, TRPM8, DLC1, SULT1C2, TRAF7, S100A3, SEMA5B, DACT1, MAT1A, SCNN1A, CRHBP, CDHR4, JAZF1, NOVA2, PDLIM7, CELF2, HLCS, GBF1, LMOD2, AHNAK, PYY, HOXB1, NFIC, PHLPP1, SMIM8, SRGAP3, BBC3, MYOM1, TOGARAM2, SYNE1, NDRG4, PROZ, RASSF9, TGFBI, UNC5C, KIAA1217, VWA5A, NDRG1, TMEM144, LTBP2, SLC36A3, TUBB3, CNR1, LMF1, PLXDC1, SLC4A1, SLC18A2, HMGA2, LYPD1, EFR3B, PBX1, TNP1, KCNN1, NCAN, NRXN2, PLCL1, SPEM1, SSUH2, PIK3CD, PTPRH, FRMD4B, H2BC11, CEBPE, FREM2, SPINK1, OPCML, NOS2, CDH12, DEF6, HOGA1, PLEKHG4B, RAD51AP2, COLQ, PEBP4, DSE, GUCY2C, KCNK10, RGS20, LSMEM1, ADAMTS2, INSYN2B, DEFB132, TIMD4, SYNDIG1L, MACF1, KALRN, ARHGAP9, BTBD16, TOM1L2, GRM4, OR10P1, TRPM3, DACT2, IL25, LRP4, ASB10, SELENBP1, LEFTY1, KRT76, PCDH12, CHRM2, TRAT1, TRADD, SPDEF, RILP, ARHGEF18, CCL21, LACRT, WWC2, SPEG, SCHIP1, CHL1, CSMD1, GABRG3, PCK1, GLI3, STK40, ST3GAL5, HAVCR1, ACOT7, NFE2L1, CALY, BCL9L, TAOK3, PIK3AP1, KCNA10, ZBTB46, TMEM174, SPINK7, HOXC4, CACNG1, BTBD17, IGF1R, SLFN5, ABLIM2, TMEM132C, DRC9, PAX6, MYF6, CLCF1, FASTKD2, TRIP13, HLA-DQA2, RAB34, ACSL1, MICAL2, PLPP1, MED16, TCERG1L, ADGRL3, ADH7, SLC34A2, PRKAA2, ABR, ABL1, HS3ST3B1, NCDN, SLC6A6, PLEKHG5, TRIML1, NOD2, MYO16, DGKB, DTX1, LY86, CAMSAP2, PLAG1, PRELID3B, TRPS1, SLC6A4, THBS3, HHATL, STX1A, CTBP2, SAMD10, NXNL2, CCR6, DPPA2, FSTL4, HGF, SERTM1, FOXP4, GNG12, NR0B2, MAG, RIIAD1, GABRA6, SPINK13, ADAM12, DCAF4, PRAMEF12, ST6GALNAC4, PDE6H, ABTB2, RNF19A, PDZD2, FMN2, HESX1, REP15, GRIK4, MGMT, DDX5, APCDD1L, CHRM3, PGF, DGKE, PIK3R6, EDNRB, HECW1, MIDEAS, RARA, SNRPE, FCAMR, DUSP8, RAI1, SHH, FGFR2, CRYL1, ADIPOR1, DOCK2, CCRL2, ITPRID1, ID3, CDH22, ADAP2, OR51G1, FHL2, FAM204A, GPR65, KIF2B, SLC14A2, PTPRN2, VSTM2A, ARHGAP40, HRCT1, EGFLAM, KRT72, PDE1A, ANKRD55, FGFR4, VWA5B1, CNTNAP5, ZNF236, FOS, RDH13, EYA1, EMC3, PDHA2, YAP1, IL22RA1, CAPN2, JARID2, SLC1A5, LDLRAD3, GRIP1, TBX3, KIAA0513, LOXL2, N4BP2, SPOCK1, TNC, TENM2, AQP5, PTPRC, SLC4A11, ATP6V1G3, COL4A1, OLFML1, PKNOX2, CSNK1D, C10orf90, FCRL3, TMEM63C, ABCC3, RNASE11, IL26, ECE1, C3orf52, MAP3K7CL, DOCK10, DCT, TANGO6, FOXP1, MRO, NID2, OR2C3, TFPI, RGSL1, SNTG2, DEFB123, ZIM2, MORN1, CPA2, SLC1A4, IL22, TCF15, HSD11B1, TYRP1, KCNU1, TMC2, CIDEC, UBXN11, DOCK1, OVGP1, ZNF704, COL15A1, ST7, TMPRSS13, SCRT1, COBL, TMEM184B, CRIP2, CD9, EVC, EDDM3A, SECTM1, ANK1, MAMDC2, TP53INP2, CORO2B, NPSR1, C1QA, KRT7, ADGRF3, SGMS2, TBC1D1, E2F2, GALNT18, COL4A2, VWA7, ITGAL, PCSK5, TRIM36, ESRRB, TAS2R40, SLC15A1, ARID1B, TSHZ2, CR2, TCEA2, IQGAP2, BCL9, CCDC33, ST6GALNAC6, MFAP3L, PRKCG, RGS1, FHAD1, SCEL, CD247, BMERB1, TNXB, PAX3, ACOT11, SRGAP1, PDGFC, CHRNA9, RAB40C, TMEM184A, NPHS1, PLXDC2, SPATA31E1, FSTL5, POLR3E, CRYGN, SOX5, ARSI, FHIT, NRG2, RNASE13, STC2, CBLN4, RNF157, FADS6, ZNF385A, GTF2IRD1, TFR2, STK32B, SIK3, COLGALT2, COL12A1, SCGB2A2, ECE2, SDR9C7, ANO6, SCGB1D2, KCNK17, IL17REL, SLC9D1, OR4C16, NRN1L, FABP9, CPEB3, TRIML2, TTC39C, LGI1, ALDH3B1, CHRNB4, GPR142, ROBO4, AIF1, USH2A, ADARB1, SEMA3B, MSANTD3, ACOXL, CNIH2, JAKMIP3, IGFBP7, BCAS3, CACNA2D1, HAMP, OTOR, MUC5B, PLAU, RCCD1, PRDM6, BCL6, DPP6, MCMDC2, KCNQ1, MAML2, SPATA13, LAMC2, TRIM29, PSTPIP1, DNAJC17, BLK, INHBE, NOXA1, CLMN, DCN, PCDHGA4, CDKN1A, G6PC1, PPP2R5C, OR4D1, DHRS3, NKAIN2, NIN, GATA3, VOPP1, QSOX2, TTYH3, DDB2, CDK14, ID1, ATP1A3, SLC4A4, F13A1, UFSP1, PLPP3, HHLA1, ADAMTS16, ROBO3, COL8A1, TP63, DOK6, MLKL, MUC2, BMP1, TBXAS1, FAT1, SPOCK2, NRXN1, LEMD1, GAS2L1, AJUBA, CPLX4, CCDC146, FNDC7, CFAP251, NHERF2, CSNK1A1L, FLI1, ARHGAP15, SLC12A8, NELL2, PCDH17, TSPOAP1, SMIM21, KCNMA1, OR2L13, LMO3, DPP10, THOC6, CREB5, PHF12, SLA2, INPP5A, CDH11, NR1H3, GRID2, CSMD3, ST6GAL2, ATP10B, PTCH2, SH3RF2, OR8G1, GUCY2D, LMNA, GAL3ST4, CACNA1G, DAB1, SLC6A19, CRADD, PRKG1, MYH7B, CREM, CPED1, AIMP2, TCF4, THADA, TMEM181, HAS2, ACTN2, IFNG, KCNV1, ARHGAP23, ZNF285, STK10, CMTR1, LGI3, PCDH9, OR9K2, CDH7, MYO1A, PKLR, BHLHE40, PDE7B, SLC25A13, HOPX, METAP1D, TMPRSS11D, HTR3A, ADAMTS12, C1QTNF7, C7orf33, FIG4, LRRC15, SPRED2, SERPINA1, BLCAP, CACNA1H, CNNM3, TMEM132E, IGFBP4, LDB2, PTPRG, CAB39L, IQSEC1, HPSE2, TMEM217, BCL2L14, PPT2, OR6C3, ELN, BCL2L12, KIRREL3, MYOCD, CHSY1, ZC3H12D, BTC, PCTP, SMG6, PDS5B, NLRP14, C4orf50, CADM3, MAGI1, TMEM100, MAPRE3, TBCD, ZNF732, HOMER2, NLRP3, WBP11, CRTAC1, C1S, CORO2A, BCAN, FOSL2, VRTN, PLEKHO1, TRIM34, RECQL5, IQCE, RGS2, AFF1, ALPK2, RFX2, ENTREP2, LHFPL6, WNT2, PAPPA2, AQP1, CDK18, GRIN2A, TRIT1, ITPRIPL1, GIMAP4, SLN, OLFM2, KCTD4, CLEC4F, STOX2, KCNIP4, EFCAB12, AANAT, ZC3H18, SH3BP5, FMO2, SLC67A1, LRRN3, GARIN5A, HDAC7, COX4I2, GARIN6, EVC2, CFAP299, ZNRF3, TRAPPC9, CASQ2, DCC, MTMR11, GYPC, OR51T1, ARHGAP24, HSPB7, AOAH, TLL1, ABCB5, RMDN2, TBX2, CENPM, KLK14, IKZF2, ZSCAN1, GIT1, IER5, EEIG1, LIMS1, CD300LB, LRRC74A, IFNL1, OR10G2, AUTS2, IFIT5, ABHD6, SYT7, ZP4, COTL1, ZNF229, PLEC, FGFBP1, RERE, ATP8B1, GALNT2, ELMO1, CATSPERE, RFX1, ESRRG, DLGAP2, TPO, TMPRSS3, ORAI2, LMO7, EDNRA, TGFBR3, RFESD, ATG9B, TRIM63, CPE, ADCY3, ENAM, NHSL1, EFS, ACAP1, MYOZ3, P3H2, LONRF1, NEDD9, HAPLN1, ERC2, NXPH3, IL2RA, CLDN9, HLA-DMB, ZFP91, COL22A1, MYOZ1, PNOC, CHST11, CEMIP2, NCOR2, TBL1XR1, ENTHD1, POU6F2, FOXN1, BAIAP2, CCND1, STON2

Column: 42003_2020_1479_MOESM5_ESM.xlsx-Supplementary_Data_3-Unnamed_5
Caption: (list and relative features of the selected CpG sites are reported in Supplementary Data **3**)  Supplementary Data 3
Genes (6): RFX6, PTGER3, PGR, IRX2, MAFB, LDB2
